Paper: PMC11787545
Gene lists read by software from the paper's tables and supplementary files (Rummagene). Names were converted to human gene symbols, whatever the organism studied; row order is not kept.

Column: main.nxml-Table_2-Cell
Genes (7): DOK7 CCR3 BAMBI NR4A2 SDK2 SELENOP EGR3

Column: main.nxml-Table_2-Ensembl_Gene_ID
Genes (9): CCR3 NR4A2 EGR3 BAMBI PGAP4 RCAN1 DOK7 SELENOP SDK2

Column: main.nxml-Table_3-Cell
Genes (27): LIPG MAB21L3 APLP1 GSTO2 BRD4 EPX MKI67 XK CENPF SOX15 SP2 RPS25 PARD6G IQCN CHD3 KDM6B NACA2 POLR2A KIRREL2 RAX2 SOX12 GPR75 POLR2J RCAN1 BCL6 ZC3HAV1 FAM178B

Column: main.nxml-Table_3-Ensembl_Gene_ID
Genes (30): KDM6B RAX2 SP2 MAB21L3 IQCN BCL6 PARD6G SOX15 POLR2A POLR2J ASTL RPS25 XK EPX ZC3HAV1 CENPF MKI67 LIPG APLP1 BRD4 SOX12 FAM178B RCAN1 NACA2 GSTO2 KIRREL2 GPR75 CHD3 FOSB PTMS

Column: mmc1.pdf-0-Ensembl_Gene_ID; mmc1.pdf-0-HGNC_symbol
Genes (10): NGFR CLEC4D MUC2 TMEM182 EVA1C CCL3L3 TNF ZFPM2 ETDB OSR2

Column: mmc1.pdf-1-Ensembl_Gene_ID
Genes (27): RBKS INHBA JUNB GEM CSRNP1 NR4A2 RHOB EGR4 TNF CCL4L2 SOCS3 CCL4 TRIB1 FOS RCAN1 BTG2 CCL3L3 NFKBID RRAD EGR1 IER2 TMEM88 DUSP2 DUSP1 PHLDA1 EGR2 ZFP36

Column: mmc1.pdf-1-HGNC_symbol
Genes (27): RBKS JUNB NFKBID GEM CCL4L1 CCL4 SOCS3 EGR2 IER2 RHOB INHBA EGR4 DUSP2 CSRNP1 TNF BTG2 PHLDA1 FOS RCAN1 DUSP1 CCL3L3 TRIB1 RRAD EGR1 TMEM88 NR4A2 ZFP36

Column: mmc1.pdf-2-Ensembl_Gene_ID; mmc1.pdf-2-HGNC_symbol
Genes (27): SNX10 IDO1 SEMG1 DAAM2 ALOX15 FCGR1A DNASE1L3 THBS1 GBP1 TNFSF10 CAVIN2 CACNA1G PARM1 PLAAT4 ETV7 AIM2 ADAM12 OLFML2B CALHM6 SERPING1 ANKRD22 RSAD2 P2RY14 GBP5 F13A1 ALPL GCH1

Column: mmc1.pdf-3-Ensembl_Gene_ID; mmc1.pdf-3-HGNC_symbol
Genes (27): GBP5 ITK IRF1 GCH1 GBP4 RUFY4 LAMP3 LIPM CXCL11 CD38 TNFSF10 IDO1 ANKRD22 HAPLN3 GBP1 SERPING1 MKI67 MAP3K7CL IL31RA RRM2 ETV7 APOL3 CALHM6 PLAAT4 AIM2 CXCL9 GRIN3A

Column: mmc1.pdf-6-Unnamed_0
Genes (7): NOTCH1 IRF1 IRF4 ERG ETS1 STAT1 BATF
